Paper: PMC8509996
Gene lists read by software from the paper's tables and supplementary files (Rummagene). Names were converted to human gene symbols, whatever the organism studied; row order is not kept.

Column: pone.0258550.s004.xlsx-Table_S4-Table_S4_This_file_described_number_of_Pri-miRNA_and_Pre-miRNA_having_binding_site_on_each_RBP_out_of_1_881_miRNAs
Caption: RBP, pri-miRNAs, and pre-miRNAs is given in Fig 2(A)–2(C) whose details are provided in **S4**  This table described number of Pri-miRNA and Pre-miRNA having binding site on each RBP out of 1,881 miRNAs.(XLSX)  Click here for additional data file
Genes (136): RBM6, SRSF9, HNRNPUL1, NPM1, QKI, EIF4G2, ELAVL3, RNPS1, LARP1, HNRNPF, DICER1, YTHDC1, RTCB, CPSF1, GNL3, TIAL1, EIF3A, CTCF, XRN2, PCBP2, LARP4B, MSI2, CSTF2, PUM2, RBM10, EWSR1, CPSF3, PTBP1, RBFOX2, MSI1, TRA2A, AGO4, SRSF3, TNRC6A, FAM120A, UPF1, NCBP3, RBM7, MATR3, CELF2, NSUN2, ACIN1, EIF3D, IGF2BP2, FXR1, NOP58, FXR2, ADAR, APOBEC3G, TNRC6B, AGO2, RBM20, LIN28A, ELAVL1, TARDBP, CSTF2T, EIF3B, KHDRBS1, EIF4A3, HNRNPC, TARBP2, DDX42, ILF3, AGO1, DGCR8, FBL, TNRC6C, RC3H1, YBX1, SRSF7, SBDS, SAFB, HNRNPL, LARP7, SAFB2, HNRNPH1, CPSF4, SF3B4, NUDT21, RBM5, RBPMS, BCCIP, CPSF6, HNRNPD, DDX3X, RBM22, U2AF1, SLTM, IGF2BP3, DDX21, SND1, PRPF8, APOBEC3F, TENT4B, RO60, MBNL2, IGF2BP1, METTL14, FIP1L1, LIN28B, FUS, GTF2F1, TRA2B, NONO, DROSHA, SLBP, HNRNPU, SF3A3, WTAP, EXOSC10, YTHDF2, CAPRIN1, FMR1, METTL3, TAF15, MOV10, DKC1, PRKRA, HNRNPM, AGO3, CPSF2, SMNDC1, ZC3H7B, HNRNPA1, YTHDF1, FKBP4, TIA1, HNRNPA2B1, EIF3G, ALKBH5, YWHAG, SRRM4, SRSF1, U2AF2, RBM47, HNRNPK
